Paper: PMC8424170
Gene lists read by software from the paper's tables and supplementary files (Rummagene). Names were converted to human gene symbols, whatever the organism studied; row order is not kept.

Column: 13578_2021_684_MOESM2_ESM.xlsx-Table_S1-Table_S1_The_differentially_expressed_human_genes_and_SR_genes_in_SARS-CoV-2-infected_human_cells
Caption: To systematically investigate the viral transcriptome, we first obtained RNA-seq datasets of SARS-CoV-**2**  Additional file 2: Table S1. The differentially expressed human genes and SR genes in SARS-CoV-2-infected human cells. Table S2. TFs that significantly associated with viral genes. Table S3. The co-expression relationships between ncRNAs and SR genes in COVID-19. Table S4. Potential host-targeted antiviral drugs associated with SR genes
Genes (178): GPT2, SDC4, SERPINE1, SACK1G, RHOV, ABCB8, SLC1A4, PA2G4, INHBA, AARS1, CTPS1, TNFAIP3, OBSL1, TEDC2, CDCP1, RRS1, TRMU, MYOF, CCL20, RIPK2, CCN1, COMMD4, ACSL5, SAT1, CLCN2, TDRD7, ULK1, CYB5R1, ASS1, ANXA3, TRIOBP, ATP5ME, TUBB4B, POLE2, EHD4, PPP1R15A, PPP1R15B, TIPARP, TRIM25, PDIA4, DBNDD2, TRIB3, SAA2, ATF6B, RHOC, ZNF488, XRCC5, WRAP53, MAFF, CXCL10, OAS1, CD68, TLCD2, CLPB, IRAK2, C1R, UBTF, CIMAP1B, TIMM50, GADD45B, ZCCHC8, FOSL1, NT5DC2, NDUFB8, TBL3, NFIL3, UBE2C, HJURP, TMEM109, DTX3L, SPATS2L, CSF3, PDLIM1, BEX3, ANTKMT, SLC3A1, AMIGO2, IFIH1, BHLHE40, IL32, SOCS3, MRPL20, NFKBIA, TTLL12, LTB, ELOVL6, RSPH1, NCOA7, SF3B5, PSMC5, CXCL8, PTMA, TK1, IFI44, APMAP, EVA1C, HDGF, TPM4, GLIPR1, CFB, PSAP, KRT4, IFT22, C6orf62, CTSS, BANF1, PEPD, ALDH9A1, COXFA4L3, PSMC3, AREG, EBI3, CXCL2, SERPINA3, TUBB2A, PTGS2, DUSP16, CXCL1, NPR1, CXCL3, LBR, RLN1, MAP1B, PSMB3, OAS3, SYTL2, RRBP1, LSS, LRP8, IL23A, NEBL, KCTD20, TNFRSF10B, ERI3, STAT2, LCN2, TIMM23, COPS6, EFNA1, HLA-F, IER3, CACNG4, C3, BCL2A1, IRF9, BBC3, BCL10, CXCL5, UFD1, TUBA1B, CEP95, ICAM1, CLDND1, RAP1GAP, N4BP3, IL1A, TYMP, C1S, TMEM147, ADI1, HNF1B, AEN, COMMD9, ZFP36L2, AHNAK2, AP2M1, GATD1, TUBGCP2, SLC7A1, MAD2L1, B2M, PEBP1, TNFAIP2, MICB, WDR77, B4GALT1, TMSB15A, THBD

Column: 13578_2021_684_MOESM2_ESM.xlsx-Table_S1-Unnamed_1
Genes (177): ALDH9A1, TIPARP, TNFRSF10B, PA2G4, BCL2A1, ZCCHC8, CLPB, RRBP1, ASS1, CXCL1, IFI44, DUSP16, WDR77, PEBP1, THBD, PPP1R15B, IRAK2, OAS3, TPM4, CXCL8, HLA-F, CXCL2, WRAP53, ANTKMT, KRT4, NPR1, SOCS2, MAD2L1, ANXA3, OBSL1, BANF1, B2M, MICB, NCOA7, CTSS, C3, GADD45B, SPATS2L, ADI1, DTX3L, TYMP, ATF6B, RRS1, CCL20, ZFP36L2, BCL10, RLN1, IL23A, NT5DC2, CDCP1, CSF3, IFIH1, SLC3A1, CTPS1, TRIM25, SACK1G, ELOVL6, TUBA1B, TUBB2A, SLC7A1, NFIL3, SAA2, TBL3, TMEM109, IRF9, TEDC2, TNFAIP3, TRIB3, UBE2C, SLC1A4, CD68, MAP1B, KCTD20, SF3B5, CXCL3, RIPK2, COMMD4, TIMM23, TMSB15A, PPP1R15A, RAP1GAP, ULK1, PSMB3, MYOF, HNF1B, POLE2, TNFAIP2, PDIA4, TLCD2, CXCL10, AMIGO2, FOSL1, ABCB8, TTLL12, COPS6, GATD1, IER3, CLCN2, CEP95, TMEM147, TUBB4B, ACSL5, CIMAP1B, MRPL20, SERPINE1, EHD4, NFKBIA, NDUFB8, LRP8, CACNG4, COMMD9, C1S, APMAP, ICAM1, C6orf62, CYB5R1, EVA1C, MAFF, AEN, COXFA4L3, CXCL5, ATP5ME, TIMM50, GLIPR1, SYTL2, IL32, PEPD, UFD1, C1R, LCN2, IFT22, SOD2, PSMC3, AARS1, AP2M1, LTB, B4GALT1, CCN1, STAT2, CFB, PSMC5, RHOV, SOCS3, TUBGCP2, LBR, PTGS2, HDGF, EBI3, NEBL, ZNF488, GPT2, BEX3, BBC3, ADAMTS9, PDLIM1, CLDND1, INHBA, RSPH1, TK1, AREG, TDRD7, TRIOBP, PSAP, TRMU, N4BP3, SAT1, IL1A, SDC4, RHOC, BHLHE40, LSS, ERI3, XRCC5, UBTF, DBNDD2, HJURP, PTMA

Column: 13578_2021_684_MOESM2_ESM.xlsx-TableS2-Unnamed_1
Genes (29): PPARA, EP300, EGR1, MYC, PPARG, TF, USF1, JUN, RELA, NFKB1, ESR1, CEBPA, USF2, POU2F1, HDAC1, CREBBP, ATF4, PARP1, CEBPD, STAT3, FOS, E2F1, STAT1, SPI1, NFKBIA, BRCA1, SP1, CEBPB, REL

Column: 13578_2021_684_MOESM2_ESM.xlsx-TableS3-Table_S3_The_co-expression_relationships_between_ncRNAs_and_SR_genes_in_COVID-19
Genes (55): CXCL10, CLDND1, CTPS1, PPP1R15B, CXCL2, MRPL20, OBSL1, DTX3L, ICAM1, AREG, COXFA4L3, AP2M1, BANF1, SLC1A4, IFIH1, TIMM50, NPR1, TNFAIP3, CCL20, BHLHE40, TUBGCP2, C6orf62, SYTL2, B4GALT1, SOD2, BBC3, APMAP, ZFP36L2, TIMM23, IL23A, NCOA7, SF3B5, KCTD20, SAT1, RRS1, BCL2A1, OAS3, MAFF, MICB, IER3, IL32, EVA1C, RSPH1, IRAK2, IFT22, CSF3, SLC7A1, TRIB3, DUSP16, GPT2, C1R, TNFAIP2, LRP8, NFKBIA, MAD2L1

Column: 13578_2021_684_MOESM2_ESM.xlsx-TableS4-Unnamed_5
Genes (38): POLE2, CCNA2, C3, PPP3CA, LTB, B2M, PSMC5, NPR1, PTGS2, PEBP1, NFKBIA, SLC7A1, TYMP, NDUFB8, TRIB3, IL23A, THBD, HNF1B, SERPINE1, CACNG4, IL1A, ICAM1, RIPK2, GPT2, C1R, TK1, SOD2, TUBB4B, ASS1, AREG, XRCC5, CLCN2, CXCL8, ANXA3, CYB5R1, CTPS1, CXCL10, CXCL2
